Source: Rummagene, which extracts columns of genes from supplementary tables. Genes are given as human symbols even where the study used another organism, and not in the table's order.

Genes (11): CP CUTC DAXX FADD HEPH LIAS MT1M PRNP SCO1 STEAP2 STEAP3
Column: 12672_2026_4458_MOESM2_ESM.xlsx-Supplmentary_table_2-Supplmentary_table_1_The_general_information_of_the_genes_in_CRPS; 12672_2026_4458_MOESM2_ESM.xlsx-Supplmentary_table_2-Unnamed_1

Paper: PMC12876523
